Paper: PMC6825751
Gene lists read by software from the paper's tables and supplementary files (Rummagene). Names were converted to human gene symbols, whatever the organism studied; row order is not kept.

Column: peerj-07-7968-s003.xlsx-coxres-Unnamed_0
Caption: CD28 (HR = 0.364, P = 0.045) were related with favorable survival of CCA (**Table S2**)  Prognostic value of key genes of DNA repair and immune regulation  Click here for additional data file
Genes (23): BAP1, CD274, CD28, CD80, CD86, CTLA4, ERCC1, ERCC2, HAVCR2, KRAS, LAG3, MSH2, MSH3, MSH6, OGG1, PDCD1, RAD51, TP53, XPC, XRCC1, XRCC2, XRCC3, XRCC4
